Paper: PMC13778112
Gene lists read by software from the paper's tables and supplementary files (Rummagene). Names were converted to human gene symbols, whatever the organism studied; row order is not kept.

Column: Table1.csv--symbol
Genes (997): ABI1, ABI3, ABITRAM, ABL1, ABL2, ABLIM1, ABLIM2, ABLIM3, ABRA, ABRAXAS1, ABRAXAS2, ACE, ACTA1, ACTB, ACTC1, ACTN1, ACTN2, ACTN3, ACTN4, ACTR2, ACTR3, ACTR3B, ACTR3C, ADCY8, ADD1, ADD2, ADD3, ADNP, ADORA2A, ADSS1, AFAP1, AFDN, AGBL1, AGBL2, AGBL3, AGBL4, AGBL5, AGTPBP1, AIF1, AIF1L, AJUBA, ALDOA, ALDOB, ALDOC, ALKBH4, AMOTL2, ANG, ANK1, ANK2, ANK3, ANKRD1, ANKRD23, ANKRD24, ANKRD35, ANLN, ANTXR1, ANXA2, ANXA8, AP1AR, AP1G1, APC, APC2, APOE, APPL1, ARFGEF1, ARFGEF2, ARHGAP27, ARHGEF10, ARHGEF2, ARHGEF7, ARL3, ARL4C, ARL8A, ARL8B, ARPC1A, ARPC1B, ARPC2, ARPC3, ARPC4, ARPC5, ARPC5L, ATCAY, ATF5, AVIL, B4GALT1, B9D2, BAG2, BAIAP2L1, BBS4, BCAS3, BCCIP, BCL2L11, BCL7B, BEX4, BICD1, BICD2, BICDL1, BIN1, BIRC5, BLOC1S2, BLOC1S6, BMP10, BRCA1, BRCA2, BRSK1, BRSK2, CACNA1C, CACNA1D, CACNB2, CACYBP, CALD1, CALM1, CALM2, CALM3, CALML4, CAMK2B, CAMK2D, CAMSAP1, CAMSAP2, CAMSAP3, CAP1, CAP2, CAPG, CAPN10, CAPN2, CAPN3, CAPN6, CAPZA1, CAPZA2, CAPZA3, CAPZB, CAV3, CCDC170, CCDC181, CCDC187, CCDC61, CCDC66, CCDC69, CCDC88A, CCDC88B, CCDC88C, CCR5, CCSAP, CCSER2, CCT5, CD2AP, CDC42EP3, CDH1, CDK5, CDK5R1, CDK5R2, CDK5RAP2, CEACAM1, CENPE, CENPF, CEP135, CEP290, CEP295, CEP350, CEP44, CEP57, CEP57L1, CEP70, CETN1, CETN2, CETN3, CFAP144, CFAP157, CFL1, CFL2, CGN, CHP1, CIMAP3, CKAP5, CLASP1, CLASP2, CLIP1, CLIP2, CLIP3, CLIP4, CLMN, CLSTN1, CLU, CNGA3, CNN1, CNN2, CNN3, COBL, COBLL1, CORO1A, CORO1B, CORO1C, CORO2A, CORO2B, CORO6, CORO7, COTL1, CPAP, CREBBP, CRIPT, CRK, CRMP1, CROCC, CRYAB, CSRP1, CSRP2, CSRP3, CTNNA1, CTNNA2, CTNNA3, CTNNAL1, CXCR4, CYFIP1, DAAM1, DAAM2, DAG1, DBN1, DBNL, DCDC1, DCDC2, DCLK2, DCP1A, DCTN1, DCTN2, DCX, DDX3X, DES, DIAPH1, DIAPH2, DIAPH3, DIP2B, DISC1, DIXDC1, DLEC1, DLG1, DLG5, DLGAP5, DMD, DMTN, DNAI7, DNAL1, DNASE1, DNM1, DNM1L, DNM2, DNM3, DPYSL3, DPYSL4, DRC4, DRG1, DST, DSTN, DUSP3, DYNC1I1, DYRK1A, EEF2, EFHC1, EGFR, EMD, EML1, EML2, EML3, EML4, EML5, EML6, ENAH, ENC1, ENKD1, EP300, EPB41, EPB41L1, EPB41L2, EPB41L3, EPB41L4A, EPB41L4B, EPB41L5, EPS8, EPS8L1, EPS8L2, EPS8L3, ERMN, ESPN, ESPNL, EVL, EZR, FABP3, FAM107A, FAM110C, FAM161A, FARP1, FARP2, FBLIM1, FBXO25, FBXW11, FERMT1, FERMT2, FES, FEZ1, FGD4, FGF13, FHDC1, FHL3, FHOD1, FHOD3, FKBP15, FKBP4, FLII, FLNA, FLNB, FLNC, FMN1, FMN2, FMNL1, FMNL2, FMNL3, FMR1, FNTA, FRG1, FRMD3, FRMD5, FSCN1, FSCN2, FSCN3, FSD1, FTCD, FXYD5, FYN, GABARAP, GABARAPL1, GABARAPL2, GAPDH, GAS2, GAS2L1, GAS2L2, GAS2L3, GBP1, GC, GCSAM, GIPC1, GIT1, GJA1, GJB6, GLI1, GMFB, GMFG, GNB3, GOLGA2, GRIA1, GSK3A, GSK3B, GSN, GTSE1, HAP1, HAUS4, HAUS6, HAUS7, HAUS8, HCLS1, HDAC6, HDGF, HDGFL3, HIP1, HIP1R, HNRNPU, HOMER2, HOOK1, HOOK2, HOOK3, HPCA, HSP90AA1, HSP90AB1, HSPA2, HSPB7, HSPH1, HTT, IFT54, IFT74, IFT81, IFT88, IMPACT, INF2, INO80, INPPL1, IQGAP1, IQGAP2, IQGAP3, IRAG2, ITGB1, ITPRID2, JAKMIP1, JAKMIP2, JAKMIP3, JMY, KATNA1, KATNAL1, KATNAL2, KATNB1, KATNBL1, KBTBD13, KCNA2, KCNA5, KCNC1, KCNE1, KCNJ11, KCNMA1, KCNN2, KCNQ2, KCTD6, KIF11, KIF12, KIF13A, KIF13B, KIF14, KIF15, KIF16B, KIF17, KIF18A, KIF18B, KIF19, KIF1A, KIF1B, KIF1C, KIF20A, KIF20B, KIF21A, KIF21B, KIF22, KIF23, KIF24, KIF25, KIF26A, KIF26B, KIF27, KIF2A, KIF2B, KIF2C, KIF3A, KIF3B, KIF3C, KIF4A, KIF4B, KIF5A, KIF5B, KIF5C, KIF6, KIF7, KIF9, KIFAP3, KIFBP, KIFC1, KIFC2, KIFC3, KIRREL1, KLC1, KLC2, KLC3, KLC4, KLHL1, KLHL17, KLHL2, KLHL20, KLHL3, KLHL4, KLHL5, KNL1, KNSTRN, KPTN, KRIT1, KRT2, KTN1, LARP6, LASP1, LCP1, LDB3, LGMN, LIMA1, LIMCH1, LIMD2, LIMS1, LIN7C, LLGL1, LLGL2, LMOD1, LMOD2, LMOD3, LMTK2, LRP8, LRPPRC, LRRC10, LRRC61, LRRK2, LSP1, LUZP1, LYN, MACF1, MACO1, MAEA, MAGI1, MAP10, MAP1A, MAP1B, MAP1LC3A, MAP1LC3B, MAP1LC3B2, MAP1S, MAP2, MAP4, MAP4K4, MAP6, MAP6D1, MAP7D2, MAP7D3, MAP9, MAPK8IP1, MAPK8IP2, MAPK8IP3, MAPRE1, MAPRE2, MAPRE3, MAPT, MARCKS, MARCKSL1, MARK1, MARK2, MARK3, MARK4, MAST1, MAST2, MED28, MEFV, MIB2, MICAL1, MICAL2, MICAL3, MICALL2, MID1, MID2, MISP, MLPH, MPRIP, MRTFA, MSN, MSRB1, MSRB2, MTCL1, MTSS1, MTSS2, MTUS1, MTUS2, MX1, MX2, MYBPC1, MYBPC2, MYBPC3, MYH1, MYH10, MYH11, MYH13, MYH14, MYH15, MYH2, MYH3, MYH4, MYH6, MYH7, MYH7B, MYH8, MYH9, MYL12A, MYL12B, MYL2, MYL3, MYL4, MYL9, MYLIP, MYLK, MYLK2, MYO10, MYO15A, MYO16, MYO18A, MYO18B, MYO19, MYO1A, MYO1B, MYO1C, MYO1D, MYO1E, MYO1F, MYO1G, MYO1H, MYO3A, MYO3B, MYO5A, MYO5B, MYO5C, MYO6, MYO7A, MYO7B, MYO9A, MYO9B, MYOC, MYOT, MYOZ1, MYOZ2, MYOZ3, MYPN, MYRIP, NAV3, NCALD, NCKIPSD, NDC80, NDE1, NDEL1, NDN, NDRG1, NEB, NEBL, NEDD1, NEFH, NEFL, NEFM, NEIL2, NEK6, NEXN, NF2, NFKB1, NIN, NKD2, NLRP5, NME8, NOD2, NOS3, NPC1L1, NPHS1, NRAP, NRCAM, NUF2, NUMA1, NUSAP1, OBSCN, OFD1, OGG1, OPA1, OPHN1, P4HB, PACRG, PACSIN1, PACSIN2, PACSIN3, PADI6, PAFAH1B1, PAK1, PALLD, PANX1, PARVA, PARVB, PARVG, PAWR, PDCD5, PDE4B, PDE6G, PDLIM1, PDLIM2, PDLIM3, PDLIM4, PDLIM5, PDLIM7, PEX14, PFN1, PFN2, PFN3, PFN4, PHACTR1, PHACTR2, PHACTR3, PHACTR4, PHF6, PHPT1, PICALM, PICK1, PIN1, PIP, PKD2, PKD2L1, PKNOX2, PLEC, PLEKHG3, PLEKHH2, PLEKHM2, PLK1, PLS1, PLS3, POF1B, POLB, PPARG, PPP1R18, PPP1R42, PPP1R9A, PPP1R9B, PPP2CA, PPP2CB, PPP2R2A, PPP5C, PRC1, PRICKLE4, PRKAA1, PRKCE, PRKN, PRNP, PROM1, PRUNE1, PSRC1, PTK2, PTPN3, PTPN4, PTPRC, PTPRN, PTPRT, PXK, PXN, PYCARD, RAB10, RAB11A, RAB11B, RAB11FIP5, RAB14, RAB25, RAB27A, RAB27B, RAB29, RAB39B, RAB3A, RAB3B, RAB3C, RAB3D, RAB6A, RAB6B, RAB8A, RABGAP1, RACGAP1, RAD51D, RAE1, RAI14, RALA, RANBP10, RARA, RCAN3, RCC2, RCSD1, RDX, REEP1, REEP2, REEP3, REEP4, RELA, RFLNA, RFLNB, RGS14, RGS2, RHAG, RHBG, RHCG, RHOA, RITA1, RMDN1, RMDN2, RMDN3, ROCK1, ROCK2, RP1, RPH3AL, RPS3, RTCB, RUFY3, RUFY4, RUSC1, S100A4, S100A6, S100A8, S100A9, S100B, SACK1D, SAG, SAMD14, SAXO1, SAXO2, SAXO6, SBDS, SCIN, SCN5A, SETD2, SETD3, SGIP1, SHANK3, SHROOM1, SHROOM2, SHROOM3, SHROOM4, SHTN1, SKA1, SKA2, SKA3, SLC26A5, SLC4A1, SLC6A2, SLC6A4, SLC8A1, SMAD2, SMAD4, SMC3, SMTN, SMTNL1, SNCA, SNTA1, SNTB1, SNTB2, SNTG1, SNTG2, SNX5, SNX6, SORBS1, SORBS3, SPACA9, SPAG5, SPAG6, SPAG8, SPAG9, SPAST, SPATA32, SPATA4, SPATA6, SPATA6L, SPC24, SPEF1, SPIRE1, SPIRE2, SPMIP6, SPTA1, SPTAN1, SPTB, SPTBN1, SPTBN2, SPTBN4, SPTBN5, SSH1, SSH2, SSH3, SSNA1, STARD9, STAU2, STIM1, STK38L, STMN1, STMN2, STMN3, STMN4, STRBP, STUB1, STX1A, STXBP5, STXBP5L, SUN2, SVBP, SVIL, SYN1, SYNE1, SYNE2, SYNE3, SYNM, SYNPO, SYNPO2, SYNPO2L, SYT11, TAGLN, TAGLN2, TAGLN3, TAOK1, TAOK2, TBC1D21, TBCA, TBCB, TBCC, TBCD, TBCE, TBCEL, TCAP, TERF1, TLN1, TLN2, TLNRD1, TMEM201, TMEM67, TMOD1, TMOD2, TMOD3, TMOD4, TMSB10, TMSB15A, TMSB15B, TMSB15C, TMSB4X, TMSB4Y, TNNC1, TNNC2, TNNI1, TNNI2, TNNI3, TNNT1, TNNT2, TNNT3, TNS1, TNS4, TOGARAM1, TOGARAM2, TOM1, TOR1A, TOR1AIP1, TOR1B, TPGS1, TPM1, TPM2, TPM3, TPM4, TPPP, TPPP2, TPPP3, TPR, TPRN, TRAK1, TRAK2, TRAPPC14, TRIM32, TRIM36, TRIM54, TRIM63, TRIOBP, TRPC5, TRPC6, TRPM7, TRPV4, TTBK1, TTBK2, TTLL1, TTLL11, TTLL13, TTLL2, TTLL4, TTLL5, TTLL6, TTLL7, TTLL9, TTN, TUBGCP2, TUBGCP3, TUBGCP4, TUBGCP5, TUBGCP6, TULP1, TWF1, TWF2, UACA, UNC5C, USH1C, USH1G, USH2A, UTRN, UXT, VAPA, VAPB, VASH1, VASH2, VASP, VBP1, VCL, VEZT, VIL1, VILL, VPS16, VPS18, VPS41, WAS, WASF1, WASF2, WASF3, WASHC1, WASL, WDR1, WDR90, WHAMM, WIPF1, WIPF2, WIPF3, XIRP1, XIRP2, YWHAH, ZNF207

Column: Table3.csv--symbol
Genes (222): ABLIM1, ABLIM3, ACTC1, ACTR3B, ADD1, AMOTL2, ANG, ANK2, APC, APOE, APPL1, ARL8B, ARPC1B, ARPC2, ATF5, BEX4, BIRC5, BRCA1, BRCA2, CACNB2, CACYBP, CAMSAP1, CAP2, CAPN2, CAPN6, CCDC69, CCDC88A, CCSER2, CCT5, CDC42EP3, CEACAM1, CENPE, CENPF, CEP135, CEP290, CHP1, CKAP5, CLIP1, CLSTN1, CLU, CNN1, CNN3, COBL, COBLL1, CORO1C, COTL1, CRYAB, CSRP1, CTNNA1, CTNNAL1, CXCR4, DAAM1, DAAM2, DES, DIAPH2, DIXDC1, DLGAP5, DMD, DNM1, DNM1L, DSTN, DUSP3, DYNC1I1, EML3, EML4, ENAH, EPB41L1, EPB41L3, EPB41L4A, EPB41L4B, EPS8L1, EPS8L2, EZR, FAM107A, FARP1, FBXW11, FERMT1, FEZ1, FHOD1, FLII, FLNC, FSCN1, GABARAPL2, GBP1, GIPC1, GOLGA2, GSN, GTSE1, HAUS6, HAUS7, HIP1, HOMER2, HSP90AA1, HSP90AB1, HSPA2, HSPB7, HSPH1, KATNBL1, KCNA5, KCNMA1, KIF11, KIF13B, KIF14, KIF15, KIF18A, KIF18B, KIF1B, KIF1C, KIF20A, KIF22, KIF23, KIF2A, KIF2C, KIF3C, KIF4A, KIFC1, KLHL2, LDB3, LIMA1, LIMCH1, LMOD1, LRP8, LRPPRC, LYN, MAPT, MARCKSL1, MARK1, MICAL2, MISP, MPRIP, MSN, MTCL1, MTUS2, MX2, MYH10, MYH11, MYH14, MYH9, MYL9, MYO10, MYO18A, MYO1B, MYO5A, MYO5C, MYO6, MYOC, MYOT, MYOZ1, MYRIP, NDC80, NDE1, NDRG1, NEB, NEBL, NOD2, NRCAM, NUSAP1, PAK1, PANX1, PARVA, PARVB, PDLIM2, PDLIM5, PFN2, PHACTR2, PHACTR4, PLK1, PLS1, POF1B, PPP2CB, PPP2R2A, PRC1, PRNP, PROM1, PSRC1, PTK2, PTPN3, PXN, RAB11A, RAB25, RAB27B, RAB29, RACGAP1, RAE1, RAI14, RALA, REEP1, RGS14, RHCG, RHOA, RUFY3, S100A8, S100A9, S100B, SAXO6, SKA1, SLC6A4, SMTN, SPAG5, SPAST, SPTBN2, STAU2, STIM1, STMN1, SVIL, SYNM, SYNPO2L, TAGLN2, TERF1, TMOD3, TMSB15A, TNNT1, TNS1, TOM1, TPM4, TPPP3, TRAK2, TRIOBP, WASF2, WASL, WIPF1, YWHAH
